Paper: PMC11188379
Gene lists read by software from the paper's tables and supplementary files (Rummagene). Names were converted to human gene symbols, whatever the organism studied; row order is not kept.

Column: Table_1.docx-0-Gene
Genes (29): ARID1A, ARID2, BAP1, BRAF, CDK4, CDKN2A, CTNNB1, EZH2, FBXW7, GNA11, GNAQ, HRAS, IDH1, KIT, KRAS, MAP2K1, MAP2K2, MITF, NF1, NRAS, PIK3CA, PIK3R1, PTEN, RAC1, SF3B1, SMARCA4, TERT, TP53, WT1
